Gene lists read by software from the paper's tables and supplementary files (Rummagene). Names were converted to human gene symbols, whatever the organism studied; row order is not kept.

Genes (215): GIMAP1, CLU, ART4, PLAC8, ELANE, DNTT, CISH, ISYNA1, FABP5, CEBPB, CNN3, ECM1, BTG2, EHD3, DHRS3, TXNIP, CD180, MTHFD2, CSF2RB, S100A4, HLA-DQB1, IFITM3, PLEK2, HOXB2, H2BC4, HS3ST1, C1QTNF6, TRIB2, CLDN25, HSPH1, CTSG, PRKCQ, VPS13C, MT1HL1, PPIC, SDF2L1, GP1BB, SQLE, ENAH, COX6A2, VWF, VIM, STXBP6, EMB, SERPINA3, SLFN12, TMEM108, MT1A, SATB1, BANP, NT5DC2, IFI27, TIMP3, XBP1, KCNK5, EMILIN2, HSPA1A, SELL, TJP1, S100A6, FLT3, MT1H, CYP51A1, HSPA1B, GBP4, MYCN, CCL15, TENT5A, CAVIN2, HLA-DQA1, NPDC1, PF4V1, SOX4, TNFRSF21, RSU1, PTGER4, BEX4, TMEM245, NHERF1, CA1, IDI1, CASP12, GBP7, S100A8, HBB, PIM1, GCNT1, FDFT1, LAT, ID1, GSTM4, CDK5, SLAMF1, CCND2, SLC38A5, EVL, HSPA8, LPL, STARD4, BEX2, CPD, NRG1, HK3, OSM, FCER1G, RORB, GSTM1, CD48, CCND1, OTOS, LDLR, USP40, GSTM2, COL18A1, DUSP6, IFITM2, SFRP4, PLSCR2, IFI27L2, MS4A3, CES2, SLFN12L, ERP27, ARFRP1, CORO2A, COX4I2, RASGRP2, PRG2, CDK5RAP1, NKG7, EGR1, IGFBP7, PRXL2A, CCNE1, NCAM2, CITED4, HMGA2, PLSCR1, HLA-DQA2, CCL23, PTGER3, CD53, HSP90B1, HBA1, CRELD2, TIPE2, GPX8, NKX2-3, CD74, PLS1, MCM3AP, MT1G, BEX1, PRSS57, IFI27L1, CSRP3, MBOAT2, HLA-DQB2, CLEC4D, SDC1, SLC17A8, CCNA2, PLXDC2, PDIA3, ENPP5, ASNS, HBA2, FDPS, PDIA6, TFIP11, TMEM97, C12orf75, HSPA5, PIM2, NUPR1, FUT8, LFNG, MT1X, YDJC, CACYBP, RGCC, RRM2, GDA, TFRC, PDIA4, MYL10, IFITM1, HBD, RAB44, MPO, SRM, DTNBP1, SAPCD1, AQP1, CLEC12A, UBA52, DUSP5, SOCS2, GIMAP6, SLA2, EFCC1, PF4, HECTD1, MT2A, DNAJB11, PODXL, GSTM5, PHF11, JUN, ASS1, ALOX5, AGPAT3, MANF, MACROH2A2, IGFBP4
Column: mmc5.xlsx-Table_S4-Table_S4_related_to_Figure_6_List_of_preleukemic_lineage_perturbation_signature_genes
Caption: this signature to the clustering of gene expression data from AML patients (Figure 6A; **Table S4**)  Table S4. List of preleukemic lineage perturbation signature genes, related to Figure 6

Paper: PMC10726426
